Paper: PMC5581517
Gene lists read by software from the paper's tables and supplementary files (Rummagene). Names were converted to human gene symbols, whatever the organism studied; row order is not kept.

Column: CAS-108-1739-s002.xlsx-Sheet1-Table_S1_Fluorescent_antibodies
Caption: BV421‐conjugated anti‐CD73, PE‐conjugated anti‐CXCR3 and PerCP‐Cy5.5‐conjugated anti‐CD95 (BD Biosciences, San Diego, CA, USA; Table **S1**)  Table S1. Fluorescent antibodies  Click here for additional data file
Genes (5): CXCR3, SELL, FAS, CD8A, NT5E
